Source: Rummagene, which extracts columns of genes from supplementary tables. Genes are given as human symbols even where the study used another organism, and not in the table's order.

Genes (57): SF3A1, SNRNP40, NAA38, HNRNPM, LSM3, SRSF9, SNRNP200, SRSF3, SNRNP70, RRP9, U2AF1L4, U2AF1, HNRNPUL2, LSM4, HNRNPH1, SF3B6, HNRNPF, SF3B3, SRSF12, SRSF8, SRSF4, SF3B2, SRSF10, SF3A2, HNRNPR, HNRNPA1, SNRNP48, U2AF2, HNRNPA0, LSM12, SCAF11, HNRNPA3, HNRNPH2, SRSF2, LSM14A, LSM7, SF3A3, LSM10, LSM1, SNRNP25, HNRNPK, HNRNPC, IMP4, HNRNPA2B1, SRSF5, HNRNPU, IMP3, LSM6, SNRNP27, LSM8, HNRNPL, SNRNP35, SF3B4, RRP8, SF3B5, HNRNPUL1, SRSF11
Column: v1.xml-Table_1-InCHIANTI

Genes (43): U2AF1, SRSF2, SRSF10, HNRNPA0, SF3B5, HNRNPDL, LSM8, LSM6, HNRNPR, SCAF11, RALY, HNRNPA1, HNRNPH1, HNRNPK, SRSF8, SF3B4, SF3A1, LSM4, HNRNPAB, SRSF5, SRSF12, LSM1, LSM3, LSM10, HNRNPUL1, HNRNPU, SF3A3, SF3B3, SF3B2, HNRNPA2B1, HNRNPM, HNRNPC, SRSF3, SRSF11, SF3A2, IMP4, U2AF2, LSM7, SRSF4, SRSF9, HNRNPF, HNRNPA3, HNRNPL
Column: v1.xml-Table_1-Unnamed_5

Genes (20): SRSF3, SRSF6, HNRNPA1, TRA2B, HNRNPA2B1, AKAP17A, HNRNPH3, SRSF2, LSM2, SRSF1, HNRNPK, HNRNPUL2, SF3B1, HNRNPD, HNRNPA0, IMP3, HNRNPM, SRSF7, PNISR, LSM14A
Column: v1.xml-Table_3-Unnamed_0; v1.xml-Table_5-Gene

Paper: PMC5863542
